Paper: PMC9359716
Gene lists read by software from the paper's tables and supplementary files (Rummagene). Names were converted to human gene symbols, whatever the organism studied; row order is not kept.

Column: can-21-1223_supplementary_table_3_suppst3.xls-S_Table_3-Unnamed_1
Caption: Click here for additional data file
Genes (314): PROCA1, PIN4, ATP5ME, TARDBP, COX4I1, UGGT2, LRRC14, LZIC, PUM1, ATP5MF, PPP1R3E, STOX1, ZSCAN25, MORN1, FGD5, NMNAT1, POLR2J, CCNL2, KLHL24, PPP1R35, RNF4, CPSF1, GTPBP6, ALDH4A1, NTNG2, ECSIT, CLDN22, REM1, ISOC2, LRRC7, SVBP, CENPP, FAM24B, ARHGEF2, ZNF775, CDK11A, DUSP15, CDH15, CLUL1, HYLS1, DLD, PRKRA, SLC4A2, BEND7, NLGN4X, ZBTB7C, NTF3, ORMDL1, APLN, ZSCAN1, NSUN7, MKLN1, PTGDS, PVRIG, NSD2, LGR6, SDF4, ARMC10, FBXL13, CNOT4, PKDREJ, GTF2IRD2, SPARCL1, ACAD8, FOXS1, PER3, ARL6IP1, BUD31, ACADSB, ZFP3, NDUFA3, ZNF627, SLC7A8, HS6ST3, PHF20L1, DMTF1, ZBTB5, SRSF7, LAGE3, RAB33A, ANKAR, TTF2, RHEB, RCOR1, CDH23, GLS2, GRK3, LYG2, DBF4, PEX10, DACH2, CHCHD3, GNG13, SLC47A2, ANKRD36, FOXJ3, THBS3, SYT5, TTC34, ARMC8, BAG1, MRFAP1, DACH1, KIF1B, GPR137C, RPGR, SLC6A8, CDKN2C, MAGEH1, HDAC6, PARK7, SLC37A1, FGFRL1, HMGN2, GNG7, GTF2IRD1, NUDT2, CHIC1, PSRC1, SRD5A1, C1orf159, TMEM52, VPS26B, RSBN1L, HEY2, NDUFA5, SNRPE, PCDHGB6, TXNDC16, IGSF9B, DRAXIN, CLCN2, COX7B, PMPCB, TAF4, LIPF, CEP192, USP48, MYCL, ZNF721, ORC4, TRRAP, ARAF, WDR5B, ZNF789, ANKRD7, ESYT2, GNB2, RBM4, FANCG, CCDC159, KEL, SMKR1, ZNF160, PGAP4, ACO2, MDGA1, C1orf174, CHKA, RPL15, PNMA6A, PLXNB1, ZNF586, FRY, ZNF709, NMNAT3, HSD11B2, THAP5, CEP41, IGSF11, PHYH, CPLX1, SPACA6, PDE11A, SMC1A, CDKN2D, KIF5C, C19orf81, RUSC1, MCMBP, PILRA, DIRAS2, PABIR2, SRSF8, MLF1, FAM193A, ZNF595, TCEA2, HSPA1A, SRI, EMP3, ZNF786, LYNX1, ING3, ZNF782, DCUN1D2, KCNIP4, ARL14EP, COMMD6, DCAF6, ZNF684, TPTE, DYNC2I1, ZNF3, H6PD, CDON, STMP1, CLDN24, ARHGEF12, RWDD1, KIFC2, KCNG3, EBP, KMT2E, TUG1, AIP, CIC, HAUS3, SRRT, MCM7, CTBP1, ATG4D, TMCC2, CLDND2, RTN1, CTNNBIP1, ELK1, RPP25L, NADK, RNF212, MST1, OXNAD1, POP7, TBC1D25, NCAPG2, FRG1, CFAP119, MAEA, IGFBP2, ACP6, TTLL10, GTF2IRD2B, ZNF776, BCOR, UXT, SPAG8, CPE, CDK2AP2, GLDC, NIPSNAP2, PSME3IP1, AP4M1, DNM3, KATNAL2, VMA22, RHBDD2, CYC1, SPDYE5, PNCK, GTPBP10, PRR5L, CASP9, PCBP3, RPS15A, SLC25A33, AGAP3, TRPC1, UCKL1, PLEKHO1, SP3, PNKD, ARPC5, HNRNPA3, MRPL21, TDRD10, TSEN34, PELI2, DSEL, NDUFB11, REPIN1, DBP, NAPEPLD, TKTL1, SDHAF3, PHTF2, CAMTA1, HYI, SLC12A9, EZH2, UBE2J2, UBE4B, GUF1, C5, GBA2, LONRF2, TNIP2, RPL22, LRPAP1, PAXIP1, RIBC1, SPDYE3, RPL28, CDC16, ADRA2C, SLC35E2B, RMI1, MUC1, CDH24, SRSF10, CLK2, MAP7D2, CBFA2T2, AOPEP, SEMA5A

Column: can-21-1223_supplementary_table_2_suppst2.xlsx-GSE49997-Unnamed_1
Caption: Click here for additional data file
Genes (75): SLC35B1, OGDHL, IMMT, DNAJA3, ZWINT, ZNF135, EEF1E1, ATP5ME, TMEM14B, GHITM, PRDX6, CNOT6, VDAC1, MRPL22, HSPA4, ASPM, ZNF639, PCLAF, SNRPF, CDCA5, NDUFAB1, CNIH4, ATP5MG, FBXO34, SDHC, ZNF606, XPO1, CHCHD3, ECT2, ROMO1, COA4, KIF11, TOMM40, DTYMK, FGFR2, CENPF, ALDH7A1, COX7C, ABT1, RPRD1A, ATP5PD, YTHDF1, HSPE1, GATAD2A, CYCS, COX20, ZNF146, MTERF3, COX6A1, FH, TIMM8A, NUSAP1, NDUFS1, ERBB4, TFB2M, ECI1, GMNN, ALDH4A1, TIMM17A, AHCY, COQ7, NUF2, GLO1, NHP2, KLHDC9, ATP5PO, SOST, PNPT1, ZNF165, COX7A2, POLD3, NUP62, TIMM8B, RAB26, PDHA1
